Paper: PMC8942117
Source: Rummagene, which extracts columns of genes from supplementary tables. Genes are given as human symbols even where the study used another organism, and not in the table's order.

Column: mmc1.docx-4-Wild_sequence_1
Caption: Supplementary Data 1
Genes (5): CAT, GGT1, ITGA2B, SERPINA1, TAT
